Paper: PMC7771422
Gene lists read by software from the paper's tables and supplementary files (Rummagene). Names were converted to human gene symbols, whatever the organism studied; row order is not kept.

Column: pkaa094.nxml--Genes_or_gene_group; pkaa094.nxml--Racial_ethnic_group
Caption: associations were stronger in magnitude and highly statistically significant despite the decreased sample size (**Table 5**)  Adjusted odds ratios and 95% confidence intervals for gene associations with SBC by racial and ethnic groupncarrierAfrican AmericanbAll actionable genesRRM+RRM-ATMBRCA1BRCA2CHEK2CDH1NBNNF1PALB2PTENTP53HispanicbAsianbAshkenazi JewishbCHEK2c
Genes (10): CDH1, PALB2, BRCA1, CHEK2, TP53, PTEN, ATM, NF1, BRCA2, NBN
